Paper: PMC7328435
Gene lists read by software from the paper's tables and supplementary files (Rummagene). Names were converted to human gene symbols, whatever the organism studied; row order is not kept.

Column: v1.xml-Table_3-Unnamed_2
Genes (5): C2, C4A, C3, C6, C5
